Paper: PMC3938679 (part 2 of 2)
Gene lists read by software from the paper's tables and supplementary files (Rummagene). Names were converted to human gene symbols, whatever the organism studied; row order is not kept.

Column: pone.0090284.s007.pdf-21-ZNF276
Genes (123): PSME2 RHBDF1 OXA1L CALM3 RBM3 HINFP MTA1 DEXI MFAP4 HGSNAT ARMC9 NCAPH2 NOTCH1 FYN CTSB FLAD1 PTHLH CCND2 BNIP3 CRTAP XK NPAS2 CCDC93 PSMA2 C8orf33 DEK IMPDH2 DYRK4 PHIP RABGGTB SLC2A3 NFIB HMGB2 TSN MMAA ZNF22 DNMBP LIN7C TSPAN13 TLK2 TK2 PREPL LAPTM4B CD74 MLKL GALNT11 LPAR1 DIPK1A CTDSPL BTN3A1 TPM1 PDS5A API5 LAMP2 TMEM185B PPP1R13L ARHGAP19 NKRF FMR1 PRKCSH NDC1 EXOSC2 RITA1 RAB11FIP5 CDC50A RACGAP1 SUPT7L LGALS1 CPD CPOX PPWD1 ALMS1 TRIM33 CSRP1 AGO1 STAT6 PYGB DCLRE1B FBXO11 JADE2 DYNC1H1 NUB1 ELF4 POLR1C LMCD1 TSPYL5 RHOG ACSL5 BCAP29 WTAP ADO POLD3 CALU USP33 HLA-G ISYNA1 EMP3 PDE8A SMARCD2 XPNPEP1 CYLD TIMM10 GTPBP3 EP400 GPRC5A STX7 CDKN1A HADH AK4 RPA1 PARD3 UBTF NCKIPSD RIPOR1 CREM HLA-F TACC3 NOC3L TMEM254 SCMH1 KPNA5 IDE AZGP1

Column: pone.0090284.s007.pdf-22-ZBTB20
Genes (129): CRY1 PSMA2 MMP19 FASN MR1 DENND5A ZYX MTMR9 EXOSC9 ABCA1 SS18 NPEPPS ALDH1B1 ERAP1 QTRT1 PEG10 PSMB9 TGFB2 PARP2 MAX LRPPRC SREBF1 SLC43A1 LEF1 CCDC88A ELMO2 ENOSF1 NEDD4L PPP1R8 OVOL2 RYK PPAT MYNN ADISSP LLGL2 SOCS5 RTP4 SLC25A15 MRPL24 CAMKK2 TGFBR3 SCRN1 ZNF124 CYB561D2 FLI1 SNTB2 CASP4 XK SORBS2 MPHOSPH9 F3 COL1A1 KARS1 BCOR OTUB1 MDN1 THUMPD1 ZC3H14 RAB22A ADSL SLC16A4 ZNF146 GGH LMO2 NRF1 IMPDH1 KIF5B JUN TPM1 LMF2 METTL22 NOTCH3 NPAS2 SARAF ZEB1 CUL5 SYNCRIP AGAP1 TOP2B CEP104 WDHD1 OBSL1 TYMS CTNNBL1 HLA-B RMDN3 NBN PPP1R12A PARP3 RND3 SPCS3 POMT1 RHOD CAPN3 ZNF692 CSTF2T HOOK3 MEX3C MAPK12 CPD APLP2 GBP1 ANP32A IL13RA1 NUMB POGLUT2 BTN3A2 NF1 NFIB HADH AXL RBCK1 ROCK1 APMAP TMEM45A ABCC3 NUP155 NUP133 MUTYH TUBG2 ADORA2B SYNGR2 RESF1 TTC3 HLA-C TMED10 GOLGA8B RIOX2 WSB1

Column: pone.0090284.s007.pdf-23-PCYT1A
Genes (127): CASP1 MUC1 TM7SF3 HLA-B CPEB3 MAP3K11 TBC1D5 TNFRSF1A P3H1 ANKEF1 OAS2 IFT81 PER1 IFT27 PTBP3 U2SURP PRKCI PRPF38B PYGL NUMA1 LGR4 PDSS1 PAQR3 NEK9 ERLIN1 PAICS SCAMP1 NEK1 SNAPC4 CERK SDAD1 NFIB HNRNPA3 OPA1 FHL1 MID1 PIK3IP1 TPD52 SACS TCTN3 LSM4 TUBGCP4 CALM3 CRELD2 LAMB1 DIMT1 RO60 NEMF TMX4 NIF3L1 ENG PIAS2 SLC25A36 THOC5 DXO SLC41A3 SRSF8 ATR SCO2 PON2 MRPS27 KDM6A TINAGL1 MAP4K5 MR1 PAM ABHD16A SCYL3 KIF3A ATP2B1 PSPH PHLDB1 GTF2H1 VDR TBL1XR1 DNPEP XK STX12 TUBGCP3 YLPM1 MRPS34 ATF1 NFIC SPAG5 PTPRA PARP2 SLC19A2 APOOL APOBEC3A DIO2 POLG2 TNFSF10 FOXO1 ARHGEF1 VAMP5 R3HDM1 CYP20A1 CTDSP2 ZNHIT6 UTY GMPR2 OGFOD2 CDC7 SPRY1 MYD88 TCF3 NARS2 ITSN1 BTN2A1 RUNX1 PPP3CA KIF3C STEAP3 USP15 ICAM1 POPDC3 CREM RPL23 AKIP1 ATP1A1 ENTREP3 PKP4 ATF2 ERAP2 APOL1 RC3H2 TAF5

Column: pone.0090284.s007.pdf-24-NEAT1
Genes (129): LSM4 ADSS2 IL6ST HLA-G GOLGA8A STK26 MIEF1 AIMP2 PPM1D CLCC1 VPS9D1 RBMX TNFRSF10B SH3BP2 BUB3 ARHGAP19 ARF3 FLRT2 TNS4 SF3A3 LUC7L2 SPTAN1 APH1B TASP1 RGS3 TTLL5 DXO CAND2 CDKN1C CAMSAP1 LBR FBXO21 RABGGTB TNFAIP8 RSBN1 DBF4 KPNA1 PMS1 ORC2 MAN2A2 SSX2IP SEC62 FTO CAND1 FOS PPP3CB FEM1C EMC9 MAN1A1 FAS FHL2 AKAP1 POLR2A FBXW2 ECH1 RER1 CASP1 PRKD2 RRN3 SLC25A36 RIPOR1 UST PAIP1 ARMC9 ANP32A CUL4B PLXNC1 GAS1 CD2AP GADD45B BLVRA GOSR1 SETBP1 KLHDC10 SCYL3 CDC42BPA XK SRSF8 SLC26A6 PREPL HSPA12A SPATS2 MYL9 FANCE MPDZ TRIP4 MFAP5 FZD6 TNKS STX18 LAP3 LEPROTL1 SGCE JUN HLA-C POLR1D PAGR1 SIDT2 MICB CLCA2 HLA-A MYO9B INTS7 API5 AKT3 HDGFL3 UBR5 EMSY SPARC ZCCHC14 SLC9D1 ECI1 PCCA MIOS TFAM DIXDC1 CDC37L1 ADCY7 ZYX APEX1 DBN1 PEX7 IER3IP1 RPS6KC1 SLC16A3 IVNS1ABP CCDC25 CTSB FAM171A1

Column: pone.0090284.s007.pdf-25-CHST12
Genes (129): GAS2L1 ETS2 LAMTOR3 RXRA EVC PHF10 ZNF331 APOL3 MIPEP EGFR SLBP ABHD6 MYBL1 EPCAM PAM DIDO1 HAUS5 FBXO11 PYCR1 SERPINB6 RHOQ SEC24A DCHS1 XK KAT7 FTH1 TBC1D2B WDR12 EPB41L2 PGAP2 VAMP8 DDX3X ARRB2 HSPBAP1 ANGPTL4 RHEB MTFR1 LY6E SERPINE1 EXOSC8 DVL3 F12 STAG1 CSRP2 DGLUCY RMI1 BMERB1 PPP3CA NHLRC2 PPP3CB AP1S2 FBXO21 INSIG2 STAT5B NAE1 KYAT1 PRRG1 NAP1L1 TNFAIP8 PCNT TTC13 STK3 RRP8 MAVS HACD2 DBN1 COL15A1 PIK3CB FARP1 WDR6 TRIM26 HLA-G PABPC4 INSR PHTF2 ZMYM1 ITGB6 ELF4 DSG2 USP47 SNX4 C6orf120 CLCA2 PPP1R12A RARRES1 SMARCC1 S100PBP MAN1A2 CA12 IL1R1 MIOS PSMG1 ZFP36L1 FERMT2 NMT1 TSPAN31 RAB32 CHD9 MME EML1 RNF6 FAM168A TPST1 ATXN1 TGFBRAP1 UBR2 TTC19 MAP4K4 RTF1 WDFY3 RSL1D1 ANKFY1 TSKU EXOSC7 STAT2 KMT5B ASMTL CERS6 CRYBG3 SRSF10 UBE2I ADI1 HNRNPA0 PILRB WDHD1 ACOT11 ZMAT5 ELOVL6 PEMT

Column: pone.0090284.s007.pdf-26-SLC35D1
Genes (128): UPF3B VPS54 MGA SLC35E2B OGT TLE4 NACAD ABCB6 MACROH2A2 ARHGAP29 TDP1 VKORC1 FOXD1 BPGM BRD8 TNS1 VAMP5 TNFRSF21 RNF114 NUCKS1 LSS FHL1 TAPBPL TMEM80 PEX7 MYH10 HECTD3 FNBP4 CDS2 TMEM38B GFUS TPD52 XK DTWD1 HEPH GBP4 TFPI2 ANGEL1 SRSF7 TTC3 UBR7 CLCA2 THAP12 CPS1 EEF1AKMT3 CEP135 TRIM24 BPHL LIG1 ATP7B ALDH4A1 H2AC6 NACC2 STAU2 DSTYK TSEN2 POLE3 ENDOG MICA SLFN12 ANXA6 AUTS2 TNFRSF10B PDGFA GGA2 COL5A1 CDK14 CDC42EP4 ADGRL4 FSTL3 UTP18 HFE TCF4 TM2D1 ICAM1 SENP6 BBX ATG5 PPP1R8 SOCS5 ASS1 MAP3K5 KRT8 TMEM229B ERBB2 TCTN3 CXADR ZNF532 STAM2 HSPG2 IL18R1 SIGIRR LAGE3 HLTF NECAP2 LPIN1 COG2 NPAT KDM5B MDM2 SLC5A3 UBR2 WASF1 SLIT2 ADAR PPT1 SNAP23 AGR2 MTMR4 CENPQ IRF2 IFI16 NFIB BRD3OS UBA6 DDIT4 HLA-C RFC2 HPS1 CTSS SIK2 PCNA IFITM3 MLF1 CCSER2 RHOQ PIP4K2C CIRSR

Column: pone.0090284.s007.pdf-27-HLA-C
Genes (125): MSC HSDL2 STX12 HNRNPDL MSH2 AFAP1 RBCK1 COQ3 VEZF1 SRPK2 TMX1 HEMK2 COL3A1 REX1BD TOMM70 ACYP2 EHBP1 CABIN1 NRSN2 FNBP1 SYNPO STX7 TBC1D31 CD47 SEMA4F CREBZF NFYB VRK2 ANK3 CDK10 FOCAD BTN2A1 WDR25 PAXBP1 TMEM268 PTPRF TTC17 TRIM27 MLH1 PHTF1 ANGEL2 TNFSF10 SFPQ SERPINE2 FAM114A1 ENOSF1 SPARC BATF2 DNPEP SNX6 TRPM7 SMC2 GRSF1 HLA-F HIRIP3 SLC22A5 CBY1 FLOT2 AHI1 IRS1 HAUS6 HLA-A RDX OPA1 PLOD2 FADS3 RPA3 HLA-DRB4 PTK7 LAMC1 GPR161 OAZ2 AGBL5 ACSL3 PRR3 SENP6 ACTMAP WFS1 LZTFL1 PDHX CLCA2 GSTA4 EFNB2 PRMT3 LRP12 CAVIN3 PAN2 H2BC5 USP46 PAPOLG RCN2 COPS7A SLC25A14 PSIP1 ARMCX2 PARP2 XK CTDSPL CASP1 PSRC1 SOX4 PNMA8A TSPAN3 KLHL22 NUP37 RNF114 COX11 ERLIN2 METTL3 CUTA INPP5A DUSP10 TNS3 ZFAND1 CYBC1 MMUT TRIM2 CBX6 TPP2 PRPS1 DIAPH2 PCMTD2 USPL1 LPCAT3 ZNF43

Column: pone.0090284.s007.pdf-28-NNT
Genes (123): SNX5 ACAP2 NOL8 BNIP3 TCF4 ATP9B JUN GGA2 ISL1 ABCA1 BCLAF1 PDS5B CMTR1 CTNNBIP1 PTPRF AGPS TRIM2 THBD FZD2 ASB13 HNRNPD DPYSL2 RIPK4 HLA-DPB1 CHST15 EBAG9 ABAT JAG2 TNS1 TRPM4 NUP43 TCF3 ITSN1 AKR7A3 CAPN3 FLG NFYB RXYLT1 C1GALT1C1 RAB27A CCDC6 ECI2 NSL1 NHEJ1 DHRS3 HERC1 GPX4 MAGED2 DENND2A DDX10 RNF130 TFPI2 DIMT1 AASDHPPT ID3 PODXL CDR2L TMEM231 MCCC1 TMEM106C COG6 CTIF NTF3 MTMR2 APPBP2 GCLM HOXA10 TPD52 ZNF195 GPT2 AKR7A2 SHQ1 MIPEP PASK XK BLMH TOPBP1 KLF9 CELF2 KNOP1 AQP3 RHOQ RPL31 F2R ATP5MJ ECM1 GALC OSBPL3 CDK19 ALG6 B2M PLEKHA5 MBD5 TENT5A AP3S2 RNF31 KAT6B CES2 IFT74 FANCL COL5A2 RAPGEFL1 PER2 TOMM70 HRH1 PARD3 CCNB1IP1 FBXO28 GMCL1 CHMP5 TST C5orf15 SOCS5 FBXO9 ABR RARRES1 SLC39A8 CCNA2 MOXD1 FIG4 TGFB1 FHL1 PTGS1

Column: pone.0090284.s007.pdf-29-ERAP1
Genes (125): LAMA2 PDCD4 DST OPN3 DNAJC9 MCUB TRAF5 GLS KDELR3 MIA3 YAF2 ZBTB24 TMEM50B CREBZF FBXO31 ETV7 FBXO6 ZFTA RAB4A HMGN4 CEP68 MAGEH1 P4HA2 ULK2 TREX1 DECR1 RFX5 DOK4 CLU PEX1 MID1 HSD17B8 R3HCC1 MOSPD2 IFITM2 AHCYL2 CNP SCNN1A SYT11 UBR5 SNX13 TSPAN6 EXOSC7 PFN2 TCF7L2 PCTP UNC119B RPIA STX2 NAA16 COL5A1 RNF113A VCAN MAN2B2 CUTC CABIN1 ISOC1 CASD1 ME3 MTERF3 N4BP2L2 UBL3 CAPN3 P2RY6 C1orf216 MUC1 ERLIN2 PSIP1 MTR FN1 SLC35D1 BLVRA COX7C EHMT2 ORC3 ABCD3 TCIRG1 SCML1 PAIP1 RAB11FIP2 IRF7 PSME1 FBXO9 SCCPDH FAM149B1 PARP12 PLEKHG3 MKKS TIMM9 BICRAL GJD3 ITGAV IMPA2 XK TRO HDGFL3 INSYN1 ERAP1 ICE2 RYK CD44 PLPP1 ZCCHC2 TPGS2 AEBP1 C1R KCNE4 RGS10 RALGPS2 LSM5 ZBTB18 FKTN IFT74 TRAFD1 CDR2 FAAP24 WEE1 C2 TIA1 OBI1 BORA SMC5 MYL6 LUC7L2 C2CD3

Column: pone.0090284.s007.pdf-30-SETD6
Genes (123): ERAP2 GPRASP3 PTS PDS5B SP110 PIK3R3 PKD2 CSRP2 VCPKMT SLC39A8 IGF1R APOBEC3C WNK1 PASK UNG DST XK TRAK2 APOL4 VWA5A SULT1A1 LAMA2 IL18BP GPR161 DMXL2 TNS1 HTRA1 USP15 CALCOCO2 ANKRD46 ZNF107 SSPN CEP164 FN1 SLC25A36 H2BC5 PLA2G4A PAAF1 CLASP2 SMPDL3A EIF1AY PTPRF RRAGC PLA2G12A GSPT2 FAT2 CSF1 MTF2 YEATS4 TCAF1 TPM1 ATP9A REEP5 SPTAN1 MRE11 CD46 NEK7 PATL2 SLC35D2 ID2 CEP70 FBLN1 CETN3 IRS2 TRMT61B RYK STC2 CAMK2N1 PXMP2 TWSG1 ZNF573 PGRMC2 TMEM168 BBIP1 ZNF106 ITGB5 GRB10 CASP8 ULK2 IRF9 CSTF2T CD302 CAMKMT EFNA5 BST1 CREBL2 B3GALT4 PTPRM KDELR3 CHPT1 MRPS14 NOL12 METRN GAS2L1 KANSL2 PEX1 MTMR2 IFIT5 B2M CKAP2 GALT AKAP11 SOAT1 CNOT7 FAM168A INTS3 DNAJC24 TAP2 LHFPL6 AKR7A3 PSMB10 RIOK3 FDXR GXYLT2 DRAM1 RNF115 OGT PIGK SUGCT ARL4C GCLC ZNF232 ATM

Column: pone.0090284.s007.pdf-31-ZDHHC17
Genes (124): CEP83 PRKRA FN1 STN1 MTMR2 EML1 MAN1A1 SNRPN NFATC3 LIPA RALA OPTN PIAS2 PSMB8 SFPQ PDSS2 NAA40 PHF11 GRINA VPS13C CDIP1 TRAFD1 STOX2 TMEM267 HAPLN3 TRAM2 SULT1A1 FAP BTBD3 LRRC37A2 CDC42EP4 NGDN MICALL2 FERMT2 SNUPN PTPRG TRIM69 LYPD1 RNF14 P3H4 RHOC SLC12A7 IRS2 PRKCA CASP7 GFUS AKAP7 PLIN2 NREP PHKB CASP4 MCAM SOX4 USP46 SPAST ELOVL6 POP5 MANBA FADS3 ZNF267 DMD ITGB3 SLC6A8 HS2ST1 DSC1 C1GALT1C1 TMEM223 ACSL3 ZNF395 PGRMC2 SIN3B ZNF580 EBAG9 OSGEPL1 AKAP9 RBM7 SLC25A28 SLCO3A1 PKD1 DYNLT3 TRIM24 AP3M2 WWP1 MBP TCF7L1 GALNT2 CXCL10 TCTN1 XK ELMO2 GGA2 MTHFD2L DIMT1 C18orf54 GLT8D1 SLC35A3 TIA1 IL10RB PRP4K LAMA2 PCBP2 CASP8AP2 ALDH6A1 GCLC PCF11 WNK1 PLS1 CCP110 ZNF266 AK4 MRPL34 NQO1 PNISR CEP57 MNS1 OXCT1 ZC3HAV1 TRMT13 ENDOD1 ARB2A MR1 IFIT5 FZD7 SSX2IP

Column: pone.0090284.s007.pdf-32-SRSF7
Genes (123): RNF14 HSF2 MVP CNDP2 PCMTD1 CEP192 CSPG4 MEGF9 DYRK3 IFI27 DYRK2 CEP290 QTMAN XPA ZBED5 BLVRA EXTL2 HS2ST1 CDS2 CES2 ZNF280C NNMT TBC1D4 NR2F2 DPY19L2 LRCH3 IRF1 DNAJC6 SYNE2 SRR TCF12 HPF1 ACE2 TCEAL4 ARID4A ITPKB IQCB1 GYPC RMND1 TRIM38 ELMO2 TSPAN6 SRSF11 NSMAF CD46 ADM NPRL2 NXPE3 PAXBP1 RNF114 GSTT1 WDR19 TCF7L2 TAP2 PEG10 TAF1D TRPC1 RITA1 GLT8D1 TFCP2L1 XPC MPC1 ATG12 MLLT11 HLA-G AIRIM TBC1D15 LYST SNAPC5 FAHD2A DNA2 ASF1A UCP2 TGFB1I1 TRIAP1 PHKA2 NUPR1 FAM149B1 HAUS4 ZBTB6 PHIP NR3C1 ECPAS SLC35E3 ZBTB3 ITGB5 SMC2 MAP1B SMCHD1 PNISR TGFBI CTNNAL1 THBD TMEM243 SF3A2 NDUFA5 DTX4 CTTN RXYLT1 SAC3D1 METTL18 XK CEP76 MACIR THBS1 CTDSPL AASDHPPT FAM199X VCAN RHOBTB3 PDE4DIP DHX58 MBOAT2 SWAP70 GMNN SP140L PDGFC PRODH FAM117A TMUB2 TRIT1 ZNF302 ARL3

Column: pone.0090284.s007.pdf-33-NA
Genes (125): RPA2 HLA-DPA1 NREP ATF3 XK APOL2 DDAH2 MTMR11 PHF3 PCOLCE2 ANKRD26 NR2F2 PIBF1 SHFL ATF2 RCOR3 FXYD3 IRF1 SLC29A1 A2M CD58 EVL ACE2 SP100 MAGED2 ANKRD28 UBA7 LETMD1 ANKRD10 APPL1 TRADD OXSM NEK1 CMC4 STAT1 MUC1 CEP57 HSDL2 COA1 KLHDC2 BLTP1 PPP2R5A PBX1 SLF2 KANK2 CHEK1 IMPACT DCXR C1S NUDT3 CBX7 GCFC2 ZMYM3 TPGS2 ZNF226 PLCB4 NQO1 TBC1D19 PSIP1 PTCH1 CSPG4 MLF1 DPH5 SAP30L TMEM164 ZFX BBS1 ZNF623 P2RX5 IL11RA DUSP10 CSNK2A2 CTBS NFYB LANCL1 TMEM47 EML4 PHYH ARL4C ZNF512B TRHDE ITGB5 RBFOX2 H2AZ2 MTF2 TCFL5 ARHGEF10 PTBP2 DPYD KDELR3 PSMB9 HMGN4 PRKACB SDC2 PPOX DCUN1D4 PHF21A MFAP5 PDGFRA TRPC1 MAF ZNF43 DYNC2LI1 TACC2 CAPN7 LRRC40 CCPG1 CYB5A TDRD3 IFT56 H2BC9 IL15RA AOX1 GCSH PGAP4 GSTK1 FAN1 TMEFF1 DPP4 LPCAT4 C21orf91 CAMLG HLA-DOB FPGT KIF3A

Column: pone.0090284.s007.pdf-34-ALDH1A1
Genes (120): TFB1M USP9Y RFX7 DCK DERA RAD51C TXNIP USPL1 NEDD9 CDH2 AKR7A2 SFMBT2 DCAF17 SDC2 EFNB2 C1D MKRN1 PHF3 CLDN23 TCEAL1 SNRPN MCAM SPAST ATP8B4 FUBP1 JAK2 JADE3 FAM50B DYNLT1 ENPP2 SPSB1 DDHD2 CDC14B EFS HOXA10 NNT IRX5 COX11 DAAM2 RAB8B ERAP2 BTN3A2 ZMAT3 NR2F2 PBX1 ST6GALNAC2 NUFIP1 TRIM14 CENPM LSM2 SERPINE1 OARD1 GLMN NENF HOXC10 PDCD4 SHTN1 VCAN TMA16 ASF1A DEGS1 HOXA9 TAPBPL LY96 SHFL TRIM21 FZD7 FAS CMC4 BAMBI CERS6 PLAGL1 ITGAE CENPU SATB1 BBS10 PPA1 KAT2A SLC37A4 TRAFD1 MORC4 PRKCA ZC3H6 XK ATG2B ORAI3 VLDLR C1RL ABHD10 GBP1 THAP10 CRIPT BTN3A1 TPGS2 FBLN1 HCFC1R1 ATG14 ARMCX5 APOL6 CLU CBR4 TUT4 COQ8A NUP42 BBS4 DDAH2 ARL4D ITGB3BP GABARAPL1 TMT1A VWA8 ZNF184 TTC33 IQCB1 CPT1A ORC5 SRPX MPHOSPH9 RP2 CELF2

Column: pone.0090284.s007.pdf-35-PEX12
Genes (117): PDCD4 CYB5A UBA7 FSD1L CYP2J2 C14orf132 ZC2HC1A CNTN1 GABARAPL1 MOCOS EAF2 TACC2 NBEA CKLF MSANTD2 SLC35D2 LEPR HTATIP2 PLSCR4 MTUS1 IFITM1 HOXA9 TRIQK ACSL1 PCYOX1L SLC27A3 IRX4 TNFSF13B DPH5 ERCC6 TREX1 CLEC2B AMZ2 TRIM2 PPIP5K2 DNAJB4 MYCL PRPF39 SDC2 OAZ3 EFHC1 CASP1 RBPMS GBP3 ZFP36L1 SP100 SETMAR CYBRD1 RNASE4 LIPT1 PTPRZ1 UBE2L6 BHLHE41 LACTB2 KRIT1 SKP2 TUBB2B DIP2C POLI HNRNPA1 PRKACB TMEM62 NNMT IFI35 NAV2 TMC6 SYNE3 NISCH LY75 ZNF32 NMI DST C9orf40 RFX5 EFS POT1 TBC1D4 SLC7A11 XK SOCS2 DCLRE1A TRIM22 SERPING1 CROT ARHGDIB EVI2A VAMP1 HIF3A ANKRA2 ZDBF2 SH3YL1 USP9Y PPP1R3C FBXL3 IFI6 DPYSL3 HOXC6 SLC38A6 CEP85L FECH CSAD BST2 RSAD2 SAP30 GET1 PLPP1 CHKA NQO1 HIBCH RAB20 THEMIS2 C2CD5 ENPEP SMARCA2 ZC3H6 PTGIS HSD17B11

Column: pone.0090284.s007.pdf-36-DCUN1D4
Genes (112): ALDH3A2 FAM13A CENPC VGLL3 PLLP SPAG16 ZNF432 MEF2C MPP1 ABCA5 ARHGAP6 HOXA5 CEP68 DYNC2LI1 IGFBP2 PLEKHA4 GSDMB EFCAB11 PLAGL1 ACSF2 TDRD7 MARCKSL1 CCDC68 NSG1 JADE1 KIZ SMARCA2 RAD54B POT1 MEIS2 PRR5L COMMD8 CCPG1 MBNL2 LPCAT4 ARL4A SKP2 MSRB1 STBD1 OLFML1 TNFRSF14 PLXDC1 IFI30 TUBA1A SLC7A11 CKLF SESN1 RSRP1 CEP15 ARL4C AIM2 CLK4 CDK18 DIO2 MINDY1 PRKAR2B TNIK FGFR2 RSKR APOL6 ITM2A SLC6A16 THEMIS2 SDHAF3 HERC5 KRT13 SSBP2 SEMA4D NRN1 FNBP1L PITX2 FZD1 MXRA5 MDFIC LGALS9 ITGB5 TOGARAM1 CLEC7A ALDH2 DNAJB4 BTN3A3 PRKX BCL2L11 LEPR GBP2 L1CAM NSL1 GATAD1 ACP6 HACD1 SMYD3 ESR1 NOD1 SAMHD1 GLRB RNF128 SERPINI1 TK2 COBL TAP1 MTUS1 APOBEC3G HEG1 KLHL23 XK PDE4DIP TBC1D8 DCUN1D4 SECTM1 THYN1 OPTN BBOF1

Column: pone.0090284.s007.pdf-37-PARP8
Genes (122): PTX3 TOX GLRB APOL6 ARFIP1 GALNT12 BCHE PLPP3 TRPC1 NFKBIE PRSS12 IL15 TMEM140 PDE5A RAD51C PLAAT3 CYP1B1 ESM1 VPS41 GBP1 LIMCH1 FGFR2 B3GALNT1 MRPS31 MATN2 BHLHE40 ROR1 NOX4 COBLL1 CLMN ZNF107 RHOBTB1 DBT VSIG10 SP100 RNF121 EHD3 TJP2 KRT15 PLAAT4 GMPR ETV1 ID4 MEST IGFBP5 HOMER2 TRIM38 SH3GL2 IFIT2 XRCC4 DDX60 MGST2 PIK3R1 GRAMD1C ARID5A RABGAP1L APOL2 ADAMTS1 DYRK2 PXMP4 REV3L MALL CREBL2 SAXO6 NLRC5 LEPR NFE2 SLC8A1 GPC1 FLRT3 TP53AIP1 XK PRKAG2 HLA-F SLC12A2 SLC2A5 DKK1 BCLAF1 IPO8 HGF EXOG MTUS1 GCNT1 GK TMSB15B RBMS3 BBOX1 TRIB2 PUS3 IFI16 ALKBH4 KCTD7 TNNI2 LPCAT4 HFE IFI44 PLAC8 FLT3LG PLAC1 CA2 RGS4 LOX LAMP3 ENPP1 GRIK2 SLC4A4 OAS1 TLR3 RGS2 SPATA7 GPRC5B KIF15 NFE2L3 TSGA10 PLAAT2 FGF5 MDK CALML3 DLX2 GHR ADIRF ITGA6

Column: pone.0090284.s007.pdf-38-OSBPL10
Genes (108): SSX2IP SLC24A1 IFI44L STK17B MX2 GPD1L OAS3 LPAR6 TRIM14 COLEC12 MBNL2 GATA6 SRGAP2C ARHGAP33 ATP7A OSBPL1A IFIT1 GPR137B EPHA4 FLOT1 SP110 IFI44 OLFML2B OAS2 SEMA3A IFIT3 BCKDHB UPK1A PSMB9 PBX3 TXNIP TARDBP OAS1 EPB41L3 DUS4L PKIA GEM TLE1 RARRES1 SNCAIP ALDH7A1 IL20RA SAMD9 HERC6 TCP11L1 PLSCR1 XAF1 C8orf48 GCFC2 SEL1L3 ISG15 NOL3 TPD52L1 ACTA2 MX1 SLC38A4 NPHP3 DCN EFEMP1 ATP10A RIPOR2 LDB2 RBPMS XK NR2F1 MMP9 LYPLAL1 SRI TRIM38 LXN IFITM1 FUBP1 PTN SCARB2 NUDT11 MITF PROS1 GKAP1 NPR3 STAT1 PSD3 CFH CXCL12 SFRP1 RGCC LBH ZC3HAV1 MR1 RIGI AGTPBP1 SELENOP IFIH1 ZMYM3 PRKAB2 USP18 GSTM1 KRT10 RGS4 EIF2AK2 TCAF1 SGK3 SNCA COL11A1 CASP6 LRRC17 CNN3 SCN9A F2RL1

Column: pone.0090284.s007.pdf-39-DDB2
Genes (91): KLHL24 HSPA2 SPACA9 E2F2 PSMB2 MBD5 GOSR2 MANEAL ADHFE1 TMEM91 NAT1 ASAP3 EML6 TCEA3 KBTBD3 XK KRT1 TSHZ2 ELMOD2 GPC6 AOPEP CARD16 RAB3IP PGAP3 PRKAB2 ARHGEF26 RAB40B MAF RASL11B TP53INP1 PIR ZSCAN9 C1orf21 SLC40A1 JADE1 NPL EPHX2 CAT CNTN3 DZIP3 CCDC138 TMEM63A SACK1C COX7A1 PRKAA2 GCA IL18 VSIG10 TSC22D3 SLC25A27 SSX2IP ZNF677 ZNF280D GPRIN2 CYP39A1 CSRNP3 FAM171B PRSS23 TRADD KRT10 KITLG ESPN IQCH PYCARD CFAP70 PPWD1 EPSTI1 ZBTB7C ZNF846 VAV3 ZNF404 SLC45A4 ZNF112 SCAI SEMA4G NUDT7 TPD52L1 SENP7 DNAAF11 N4BP2L1 NHLRC3 IL37 RAB7B PPARG ARHGAP26 TMEM116 TRIM69 PCLO RMDN1 LIAS AK5

Column: pone.0090284.s007.pdf-40-NA
Genes (39): MYB ALDH3A1 DAPL1 ZSCAN31 ITGAM GPR37 TNNT2 MYCT1 OSR2 CXCL14 FAIM2 TCHH XK CYP4B1 MTTP CRNN SLC47A2 ERP27 AQP5 GPX2 NHLH2 BTBD16 AKR1B10 SLC46A2 KRT77 PYDC1 BTC KRT10 ROR1 STMN2 EPHB6 TMEM255A SPINK7 ITGBL1 ADH1B APOB PDE4C IGFL2 BHLHE22
